Gene lists read by software from the paper's tables and supplementary files (Rummagene). Names were converted to human gene symbols, whatever the organism studied; row order is not kept.

Genes (55): CLPP IQGAP1 UGDH RPS6KA3 AGPAT3 MYBL2 MAP2K7 TERF2IP PCYT2 SELENBP1 CANT1 CD81 ASS1 STAT5A CAP2 DECR1 NFKB2 TIMM44 EPS8 HNMT PRKCA LCP1 STOM CRKL SHC1 PGM1 PIK3R1 SRC PAK1 SFN STXBP1 XIAP MEF2D CAPG ANXA3 ITCH NCK2 BPGM PDK1 BRD7 MSN ANXA1 STAT3 ERBB2 RRBP1 PLD1 SERPINB6 MB SERPINB1 PHLDB2 JAK2 STUB1 ALDH1A2 SH3KBP1 PRKCD
Column: MSB-12-883-s004.xlsx-Table_EV3-Table_EV3_-_The_TPM_values_in_the_cell_lines_and_tissues; MSB-12-883-s010.xlsx-Table_EV9-Table_EV9_-_The_predicted_protein_copy_numbers_divided_by_1000_in_the_varoious_samples_based_on_the_gene-specific_RNA-to-protein_conversion_factor; MSB-12-883-s008.xlsx-Table_EV7-Table_EV7_-_The_gene-specific_RNA-to-protein_conversion_factor_for_all_quantified_genes_in_all_cell_lines_and_tissues_protein_copies_per_cell_TPM; MSB-12-883-s009.xlsx-Table_EV8-Table_EV8_-_Experimental_protein_copy_numbers_per_cell_in_the_cell_lines_and_tissues_divided_by_1000
Caption: Transcriptomics data across the cell lines and tissues for these genes are shown in **Table EV3**  Table EV3  Click here for additional data file

Genes (60): MAP2K7 CBLB SRC SELENBP1 BPGM PCYT2 IQGAP1 PAK1 RPS6KA3 SFN AGPAT3 ITCH STUB1 STAT3 ALDH1A2 MYBL2 TERF2IP TIMM44 DECR1 HNMT CLPP CD81 ASS1 RRBP1 BRD7 CAPG SHC1 MB SERPINB6 PIK3R1 DDN EPS8 PRKCA ERBB2 PLD1 NEFM ANXA3 MEF2D KCNJ1 LCP1 ANXA1 SH3KBP1 JAK2 XIAP PRKCD SERPINB1 STOM STAT5A NFKB2 F3 CAP2 CANT1 MSN PDK1 H2BC21 UGDH NCK2 CRKL STXBP1 PGM1
Column: MSB-12-883-s006.xlsx-Table_EV5-Unnamed_2; MSB-12-883-s005.xlsx-Table_EV4-Unnamed_2
Caption: PRM assays, in most cases based on at least two independent peptides, were developed (**Table EV5**)  Table EV5  Click here for additional data file

Paper: PMC5081484
